Paper: PMC5940770 (part 1 of 49)
Gene lists read by software from the paper's tables and supplementary files (Rummagene). Names were converted to human gene symbols, whatever the organism studied; row order is not kept.

Column: 41598_2018_25357_MOESM3_ESM.xlsx-Validated_DE_genes_before_CPE-Unnamed_0
Caption: and LumA IDC (FDR < 0.05) from both datasets (TCGA and METABRIC), we identified 85**3**  Supplementary table 3
Genes (1421): NFKBIZ NR4A3 TMPRSS3 GEM PTPRD KIT ARL6IP1 DNAJC5 GYPC FGL2 ETS2 ZFP36L2 CD1A CDC14B ZNF830 CEP41 NUTF2 ODF2 FYN KISS1R BMERB1 TBC1D13 CDO1 HNRNPA0 FAM107A SCRG1 ZBTB16 STARD5 MYCN GPD1 LTBP4 SNCAIP OXTR DDR1 AP1B1 CCL19 P2RY13 PRG4 GPBAR1 SHROOM2 PID1 ITPKB PTPN1 CYB5R2 SLC7A2 PSMD3 FCRL2 SLCO2A1 BEX1 FMNL2 GLRB VPREB3 ZRANB2 NME1 JCHAIN ABCB1 LRRC8C CCN2 LAMP5 GPAM MET SLC7A3 SEC11C KLHL18 SOD1 C7 RCC1 MBNL3 PREX1 ITPR3 KCND2 CCNF KLRG1 CLIP1 ADGRB2 H2AJ MFAP5 RIMS4 COX6C MPV17L SLC16A3 LAD1 TLCD1 SYN1 ARFGEF2 GFOD2 TMT1A MAPK8IP2 MRPS28 IL6R GRAMD2A SCN4A PTGS2 CXCR4 YWHAZ MEIS2 PLPP1 GNAI1 SLC7A5 H2BC9 IRX5 DNASE2 XPO5 ALG3 RPL18A GJA1 ATP2A2 LRRFIP2 SRSF3 TMEM37 SFRP4 TMEM208 N4BP2L1 CAV1 VEGFC ABCA9 NR2F1 MICAL2 GMFG VMA12 NNAT PPEF1 CAPN5 CD36 KLRB1 SNX11 GDF10 GNG2 PKP1 ANKRD29 JUNB ACAP1 TNNT3 NMU FNBP1 INTS2 TRAP1 SNTB1 LIX1L CEBPA SNRNP25 C8orf33 QTRT2 SPP1 TRPS1 CD6 ENPP2 PDE1B TWIST2 SHROOM1 ZNF689 TXNIP FEZ2 LRTOMT RCOR2 PFKFB4 TBC1D2B PTPRB TNFAIP1 ARHGAP24 H2AC8 GZMH UBFD1 FAM234A PPP2CA C1S NMB KREMEN2 VSIR LIPG UBASH3A SPARCL1 SFRP1 BORCS7 RGMA GLYR1 VIT KCNJ6 RILPL2 JUN MRAP IL18RAP CYP4F8 SALL4 MRGPRF NHERF1 AIMP2 GLI2 PTGFR PDE9A ECRG4 LMTK3 SERINC2 ROPN1B GZMK FOXS1 VTCN1 ID2 NSUN2 SLC7A10 CD40LG NR5A2 CDKN1C TEKT1 TDO2 NRXN2 RAMP2 BACH2 HYAL3 SLC25A19 LYSMD4 CCDC80 CDH1 SEMA3G SGIP1 CELSR2 SORBS1 BNIPL TSHZ2 RTN4RL1 FAM170B RNF125 ABHD12 CLK4 PSMD8 ARGLU1 ELN SEPHS2 PGAP6 LDHA SPA17 HYOU1 TCEAL7 VIM FSIP1 BTG2 MT1X CLIC2 CLEC1A GPRIN2 CTDSP1 ADCY5 SLC39A6 ALDH1A2 FAM234B SLX4 CLIC5 PLIN4 CACHD1 CYFIP2 SLC37A4 RRS1 CIDEC CLDND2 DNAJB11 CROT GARRE1 CLEC14A METTL1 BCL11A OGFOD1 RPL7A FAM216A ZSCAN5A LBH ACACB BCAT1 PIK3IP1 NFE2L1 DCBLD1 FOLR1 SESN1 PPWD1 GRHL2 PIP4K2C EPYC FLT3LG FAHD1 SPINT2 NAALAD2 IL17D TRIM22 ROPN1 IL11RA GDF9 DPP3 ABAT SYT13 HMBS VEGFA MANF TMOD1 STXBP6 PCOLCE2 PTK6 PNPO KLK12 EGR1 UNG BOC TACO1 FKBP4 HSPB2 HLF FDCSP ECE2 ERMP1 FOS ABCA8 PNKD GNS PGAM5 ICAM3 SLC38A7 NDUFV2 G6PD ATOH8 RPL13A ORMDL2 ARHGAP15 PELI1 H3-5 CLEC3B SORD PSME3 PNPLA2 PTGDS S1PR1 ZAP70 HDIP1 LRRC8E DLK2 MT1M WNT10A SLC29A4 PPP1R10 SGSM1 DHX33 MS4A2 SDC2 NEK3 ARMCX2 DIO1 PPM1H MCTP1 YPEL1 CX3CR1 HAPLN1 SEH1L PLA2G4C MCUB GALNT1 PDE7B PLOD2 MMP11 EDC4 CCL21 HSBP1 LPAR6 GPC3 HEPACAM CCDC68 NEURL3 PDK4 NKX3-2 EVI2B ECSCR CEP112 GPHN CD247 DRC9 EFR3B SYP RAI14 KCTD12 COL12A1 ZNF366 SMPD3 PLEKHH2 ALDH1A1 HCST RPL35A TDRD5 MME EEF1A2 PDE4B TMEM88 CNTRL RCSD1 IL7R CNRIP1 FASN TNS2 MRPL11 INMT GPIHBP1 CCR2 TMEM119 SELP KRT14 CD34 RBP4 FABP4 MIEN1 HBB C6 SELL S1PR4 SPATA18 CPA3 RCBTB2 VMA21 LARS1 COL10A1 EBF1 IGFL2 SAYSD1 BHLHE22 KANK2 CDKN2C LIPT1 PTGER4 C14orf180 ESAM DDX10 PPP1R1A CAVIN2 RNF167 CR2 AKAP7 CNGA1 C1QBP AOAH VSIG2 NOSTRIN ADAT1 CSN3 KCNJ16 SAA1 SLAMF1 ERAL1 ATXN2L PLIN2 PER2 PSMD11 CNDP2 RRN3 GAS7 ZCCHC24 SAE1 CTSG TGFBI DNAJC3 ADH1A TIMP4 HOXD1 FZD3 CYC1 SCAMP5 A2M UCP2 DGAT2 SH2D3C CHN1 CD3D CD37 PRKAG1 FABP5 KANK3 ZFHX3 CH25H CKMT2 H2BC21 LAMC2 NEK8 RBPMS DRC4 DORIP1 TMEM181 H1-2 AIFM1 IGDCC4 PLTP TLE4 IL34 DYNLT3 MIPEP TTPAL CEP20 FAM13A CNTNAP2 GPX3 RPL31 FAM89A CRLF1 CASK LIPE KLF2 HYAL1 CFAP77 ZNF213 SHE ZNF831 STAC2 HDAC6 SRCAP FBLN7 BCAP31 STX19 LIFR CDR2 MYT1 ELOC GJA4 THEMIS NFIB ZNF266 PRAF2 ZNF438 C1QTNF1 ADGRA2 UGDH TMPRSS6 CPZ COMMD6 STAT4 THY1 KLHL29 TM6SF2 PLPP3 TIMELESS SERPINA1 SHANK3 TESC CSRP2 ABI3BP PPARG RXRA CPVL KLB NOP53 MFAP4 MEOX2 LHX6 EBI3 PKIB FAM171A1 ANO10 PPP1R3B COL14A1 LVRN CDC42EP5 XXYLT1 GYG2 CD3E H2BC5 MOB3B ISG15 TDRD10 BCAS4 CD69 FBXL16 HNRNPAB PPFIBP2 ASPA ICAM2 ADRM1 H4C8 PI16 POLR1E TSPAN32 LONP2 AFP HRCT1 APOL3 TEK UNC5B PCDHGB4 ENG CHST7 MEOX1 DNAJA3 NID2 ARL4A CALHM2 SRPK1 NMT2 ALDH1L1 ACOT7 DUSP1 HLA-DPA1 NDUFV1 HSPB6 NDUFAB1 RPS13 STMN3 TGFBR2 GEMIN6 INHBB WNT2 FGF10 PTCHD1 RBMS3 CD79A PCK1 SULF2 RGS2 SAMD5 KCNS3 HSD11B1 LDLR HSPA1A OGT GPR18 PGM5 SOCS2 FAM180B AQP7 FADS1 LACTB2 EIF3K SETMAR GSTM4 CNTN2 COASY HTR2B FAM43B DNAAF19 ADIPOR2 PDZD2 SYN2 GIMAP7 SCN4B ASCL1 MICA KCNIP1 RNF213 LCMT1 GABRP PLIN1 ALDOA ACAT1 EBF3 F10 LAT ZBED1 SLC15A2 GSS MMP28 DUSP14 KCNA5 PDPK1 EIF4G1 APEH PRPF8 COL22A1 THBS1 TSFM HLA-DOB GIMAP1 FOSB CBX7 EPHB6 CAV2 TCN2 DCTN5 ABCC1 POLR3K SCD PLPP4 ESM1 AASDHPPT INKA2 THBS4 CIMIP1 ADCY4 CA3 PTGIS TRAT1 SAA2 SYNM DOCK11 IL33 SRSF7 PLSCR4 GRM8 PLAC9 FADS2 BMP6 USP7 SVBP GSN EIF3H BTRC SREBF1 TLR10 TBC1D24 G6PC3 CMKLR1 PRAG1 RAB30 TMEM158 TCF7L2 HAPSTR1 ELOVL6 BTNL9 TNFAIP8 BBOX1 TPPP3 PVR CA9 OPRPN UBE2I CLPTM1L TUBG1 ID1 COL17A1 DPT VWF TRARG1 TPD52 JPT1 CMTM4 GNLY QNG1 CILP ARID5B CYGB CHD6 FAM162B FXYD1 TMEM145 RPL12 DUSP6 GZMA PDE2A FCER1A TNFRSF13B FGFBP2 BTG1 TMEM63B CHRNA1 RUVBL1 HSPA12B PHKA1 YARS1 P4HB RPS6 CLDN11 DEFB1 MLLT11 UTP23 FOXC1 RPS27A ITM2A ANGPTL1 SLPI SRXN1 TLCD3B SLA2 SOX18 USP13 IFT38 LCN6 FMNL3 NOCT SELENOI RIMS3 FAM3D KCNF1 LRRC15 ACP2 PXDN CACNA1H ADRB2 GRIA2 TNFSF12 SPAG4 PRDX2 EIF3L FRZB DNM3 ARMCX6 AFAP1L1 RND3 ZNF365 C1orf162 MRPL58 NES ABCF3 TTC3 SHANK2 ARAP3 MMP10 PDE12 SPRYD3 COQ7 TRIM6 ARHGAP19 ACVRL1 EEF2KMT MMP3 SYNE3 KCTD5 ITGA9 NTM MAP3K1 EMP1 MATN2 ENO1 CNEP1R1 KIF13B CPEB1 IRAG2 RPS3 GPR162 SYT11 PDE3B RNFT2 PUS7 ID3 RAC1 MRPS30 PPP1R14A CEBPD UBE3C PLA2G2A FBXO2 SNAP25 COX19 STAU2 SOWAHA CDC20B ITM2C H3C10 CPSF4 CARD8 CYP27B1 STX3 FOXN4 LSP1 CDH5 ESRRG SRR MANBAL HMGB3 ALKAL2 CIDEA ANKDD1A RYR1 TCEAL2 FHL5 PTPRCAP PRKCB RASL12 H2BC18 PDHB ISCU TSC22D1 MFNG CHD7 EMCN TRAF7 CBX2 PRSS23 MMP23B GAPT LRP11 WWP1 BHMT2 CST7 GFOD1 PIP5K1B TAC1 GOT2 EIF4G3 C1QTNF7 PLAGL1 PLCG2 ARF3 CD1D FMO2 PUF60 NAV1 CD2 ITGA11 PRKCD FLNB NAP1L5 APOBEC3H AARS1 GALT PPP1R15A PPP2R2C SLC19A3 PGR ANKRD35 FAM149A LETMD1 TSPAN7 FGD1 MEF2C RPL4 NCBP2 FBRSL1 TNFRSF17 RBBP8 F2R ORC6 UBN1 APRT TNMD CDHR3 AMZ1 NDRG3 CYB561 PAPLN RASGRP2 EFR3A COL4A1 TNFSF4 LTC4S CIAPIN1 RUNX1T1 LOXL4 EXOSC6 ABCA6 SAMD3 SPOCK2 GINS2 TCTN1 LPL CDK5R1 P2RY8 ELMO2 PSMD2 DMRT2 BOP1 ZNF512 APLP1 HEPH DISP2 ACTA1 SLC6A8 TKT CALB2 STIP1 KCNK6 C2CD2 KLF6 ZBBX ANO1 CST1 TMEM100 CD48 MTA2 CGN HSPB8 LGALS12 GRAP PLCL2 FZD6 IL10RA RAB31 WFDC3 FAM13C MMP13 COX6A1 CHST1 HLA-E APLN FAM50B HBA2 PTH2R RAPGEF3 SOX17 RIPOR2 NAALADL1 TFAP2A RBBP6 SV2B CA4 SLC16A6 COX7A1 RBP7 SLC27A2 SPAG1 KHDRBS3 DPYSL2 SOX7 KLF4 IFT46 PIK3R2 PIWIL4 SOX10 OSR1 SPRING1 VAC14 CYP27A1 HINT1 IVD WNK4 CXCL2 GPR183 PRF1 NPR2 TGFB3 NKG7 FBXO15 LGALS3BP RGS18 SS18L1 RBM5 RNPEP PLAU CAPN1 ADGRG1 IGFL1 ROBO3 GIMAP8 MMP9 CHCHD10 CD8A ESR1 FRMD4A PAICS PENK IGF2R PCCB COL5A3 CUTC ARSB PRDM8 SLC9A9 FMOD CRYAB CSMD2 BCL11B CYYR1 EIF3G EIF2AK1 CD3G SMARCD1 FAM110D SMARCD2 EGR2 CLEC10A SVEP1 SNORC ADH1B MAP4K1 PLCXD3 NR3C2 SPRY1 BLK NDN C9orf85 LACTB NKX3-1 ANGPT2 CPT2 CIB2 COL9A2 CD96 RFTN1 RGL1 HAGH HSD17B11 RSPH4A NPC1 ECM1 IFT56 MYCT1 SULF1 GBP2 TOMM7 ELL3 YPEL4 ZFP36L1 P4HA1 SRPX GDPD5 GSTP1 NDE1 PARN TMEM237 FCRLB USP5 NOL3 SRL HEATR3 WDR72 CCNB1IP1 RUNX3 CXCR5 GPR34 EGFR ENO2 MFSD6 C8orf34 HSD17B6 RFWD3 EPAS1 CCL5 PPM1G ZFP37 MSMO1 CORIN MED13L G0S2 DHCR7 LRCH2 RELN BRI3BP DLL1 PPP1R16B GLDC ABCA4 C3 WNT3 IGFBP6 TPD52L2 DNASE1L3 GAD1 BSN RYR3 SMARCA4 C8orf76 GIMAP4 AKR7A3 TLE1 LMO4 ANG NME1-NME2 PVRIG GNRH1 MPV17 LEPR EGFLAM CMC2 RPS27 DNAL1 JAM3 CBLN4 TENT4B PCDH7 HLA-DOA COQ8A LYL1 HP NKAIN1 CASP4 PODN CCDC69 ZEB2 ANGPTL4 ALDH2 SLC35B2 PCDH17 CCDC3 KRT80 RPL5 SDC1 PEMT KRT6A CRTAC1 ANK2 TPRG1 ACLY PRODH ABCA3 SBK1 GNG11 ALPK2 C5orf46 LIMS2 FN1 DYNLL2 TUSC1 RUNDC3B LMO2 ATP6V1H CD79B CFLAR SERPINA11 VAV2 ALDH1B1 SACK1H ZC2HC1C KLF9 ZNF764 PDXK PCSK5 TRAF3IP3 LY6E ACY3 MBOAT7 CEP85 APOBEC3G OAF ZNF423 CD300LG FAR2 PHGDH MYH11 LYAR RHEX CD27 PLOD1 RASSF5 AOC3 ACSM5 GNB1 EIF3C RNASE4 LIN9 MISO1 HSPB7 STK39 GLIS3 APLP2 FAM43A TINAGL1 PDE1A ADAMTS1 PAQR8 CELF2 LRP8 CPXM2 CASQ2 ATP6V0A1 PDCL3 LDB2 VAMP5 ARHGAP25 EFNB2 KRT5 GTF3C1 RHOJ EDN3 DTNA ADAM19 IL16 KLHL6 GIMAP6 TIMP3 EOMES CFAP144 DPY19L1 CMC1 CSGALNACT1 FAHD2B GALE TSC22D3 KLF11 ZFP36 EPHB1 BAMBI LRRC41 FBLN5 FCRLA NOMO1 GSPT1 SPRY2 XPO6 THSD7B SQSTM1 PIGU GTPBP4 LRRC46 PARD6A CAMK2B RAMP1 BTN3A3 EDNRB ZKSCAN2 SCN3B ADHFE1 TUBA1A PLEKHF1 ATP6V1A NRSN2 CX3CL1 PROS1 ITK PGD CFD CCDC50 ADIPOQ LHFPL6 AMPD1 MOCS1 ATP6AP1 CD19 IL18R1 CDC42SE1 FREM1 LRRN4CL ZNF217 BCKDK PRELP HM13 COL11A1 RASSF6 REPS2 PPM1E AKNA COQ9 TBC1D10C UQCRB RASL11A TFAP2B GNG7 MYOM1 AOX1 CRY2 FANCE SEC61A1 PDXP GPR146 DYNC1H1 NCOA7 CETN2 INPP5D HSP90B1 CXCR3 MMRN1 DEPP1 VPS37A LAMA2 TCTA NETO2 CD55 TOMM34 SHISA5 KCNAB1 JAML BIN1 FASTKD5 GJB2 ATP6V0C STAMBPL1 TNS1 CLDN15 AMZ2 UBE2F SLAMF6 CCDC51 COX4I2 INTS5 TLE2 PECAM1 SEMA4D MALL CYTL1 RNF40 CAPN11 POLDIP2 PYHIN1 PARD6B PEAR1 AKAP19 RBKS CLDN5 CDH2 ZNF629 RASIP1 CD52 SRC TUBB3 KLK11 CYTH3 NEURL2 AQP1 NR2F2 SPRYD4 GNAS HSPA9 PTRH2 F2RL2 ZDHHC9 KLK10 UBE2E3 DBNDD1 FHL1 SLC20A1 NAA20 EEIG1 HOXA4 ANXA1 SCARA5 ST6GALNAC4 SH2D1A IGF1 LEFTY2 CSPG4 HPRT1 FZD7 DNAAF11 TF MMP1 C1QTNF4 ATP6V0B ANXA3 IER2 CTSH RUNDC3A GFI1 HSPH1 JAM2 CITED2 KLF15 SOD3 EEF1B2 EARS2 TMEM273 DMKN PATL2 PLEC PTGDR2 RPS3A

Column: 41598_2018_25357_MOESM3_ESM.xlsx-Validated_DE_genes_with_CPE-Unnamed_0
Caption: and LumA IDC (FDR < 0.05) from both datasets (TCGA and METABRIC), we identified 85**3**  Supplementary table 3
Genes (1327): ALPK2 DNAL1 NOMO1 GSTM4 HSPH1 GPAM GNG7 CD27 PTPRB FGL2 MANBAL PDE12 H2BC18 PPM1G CAPN1 MEOX2 EIF3K PARN ITK LSP1 CORIN SLC39A6 SVBP SFRP1 KLRB1 CLIP1 C1QTNF7 SRR ANKDD1A PDPN HLA-DOB CX3CL1 VSIG2 DRC9 GPIHBP1 CDR2 MMP13 CIDEC NEURL2 THSD7B ALDH1A2 RASIP1 SLA2 CD19 ARHGAP17 IGF1 PTGIS TMEM158 PDXP TXNIP SULF1 PATL2 MOB3B VIT SQSTM1 GPRIN2 H2AC8 NME1 DEPP1 CST7 CUTC PRKCD AQP9 HSPB2 KLF9 FAM43B GIMAP7 PPP1R10 SPRY1 ZFP37 GRM8 LDHA MFAP4 TDRD5 HSPA12B TRARG1 DNAJC3 SHROOM1 PGD DLG2 EIF4G1 PGAP6 ANKRD29 OGFOD1 COL9A2 CLEC10A MBOAT7 UBN1 ZBTB20 CD37 PIK3C2G ALDH1L1 FASN RILPL2 CX3CR1 RNASE4 TTC3 OXTR ARL4A LAD1 ZNF266 SPATA18 WWP1 SEC61A1 CD48 MICA KRT6A AP1B1 HPRT1 MMP9 SPA17 UQCRB LMO4 RXRA AKAP7 KLF2 PARD6A THBS1 CACNA1H BCKDK MALL PARD6B ANKRD35 AOAH RPS27A SHANK2 NME1-NME2 EFR3B HINT1 FOXS1 FMOD PRG4 GRHL2 SMARCD2 CLDN5 MT1X COL12A1 RCSD1 ARGLU1 CHD6 FBLN7 F10 MRAP ACTA1 PPP1R16B TIMP3 ARSB GLYR1 PSMD3 CNGA1 IER2 CLEC3B FAR2 ALDH1B1 DBNDD1 ZNF213 PLAU SERINC2 HDIP1 SNORC FZD6 CRTAC1 TENT4B EGR1 SH2D3C ATP6V0C GPR34 ADHFE1 NDUFAB1 H2BC5 C1QTNF1 VMA12 DYNLT3 PPM1H PLAC9 GIMAP8 UTP23 MMP28 GLIS3 GTF3C1 BACH2 FDCSP ORC6 ZBED1 CDH5 ALKAL2 SRSF3 CXCR4 OGT PNPO ESAM RAMP2 TMEM37 PPP2R2C CTDSP1 RNPEP FREM1 SOCS2 PTRH2 LMO2 HSPB8 FAM171A1 COQ7 ISG15 BIN1 ABHD12 CFD DNAJB11 SOWAHA CELF2 CIB2 BTG2 EDNRB RIPOR1 BBOX1 FAM170B ROBO3 ABCF3 CYP27A1 IFT38 PDE1A GALNT1 USP5 SBK1 CD69 MME CD3D ADAM19 MCTP1 SALL4 PPP2CA FAM13A PLA2G2A GLI2 PTGS2 LIN9 ANGPTL1 BRI3BP COX6C DPY19L1 BNIPL TSFM SHISA5 CHCHD10 PIGU FCRL2 GRAMD2A SCN4B CCDC3 PLA2G15 RBM5 PECAM1 ADH1B ZNF830 MFNG EEF1A2 LYSMD4 LRRC41 CYP27B1 QNG1 RASL12 CYTL1 P2RY13 ATOH8 ZRANB2 EIF3H HEATR3 NRSN2 RUNX3 NEK3 ERAL1 CSPG4 IGFBP6 EPHB1 PIP4K2C ODF2 CDKN2C CCDC51 UBE2I KLHL13 GZMH ZDHHC9 STAU2 FBLN5 TNFSF4 WNK4 RCBTB2 SPP1 TDO2 GAD1 APLN SOD1 POLR1E OSR1 GAS7 CYC1 ZCCHC24 H2AJ ISCU ZFP36L1 GJA4 GJA1 BORCS7 SLC19A3 COX6A1 CHD7 PRKCB ZSCAN5A COMMD6 C1orf162 NAV1 ARL6IP1 TMPRSS3 RAI14 FAM234B PRDX2 EFR3A NCBP2 NFE2L1 PRKAG1 SGSM1 NOSTRIN CPSF4 NSUN2 FADS2 TTPAL SHE HYAL1 ZFP36 PGM5 PYHIN1 PCSK5 ABAT SGCG IL18R1 IGFL1 CMC1 FOSB EIF3G RBMS3 MPV17L ANO10 MSMO1 PPP1R1A ACSM5 ARMCX2 TBC1D2B LHFPL6 RPL4 EOMES GIMAP4 EMCN NHERF1 SCN3B TGFBR2 PLCG2 TMEM181 EFNB2 SCARA5 JUNB UBFD1 LRRC8E TPD52 HSD11B1 LCN6 SERPINA1 DNASE2 HLA-DOA RFWD3 PCDH7 RPS13 ECSCR LIFR ARFGEF2 NKAIN1 TESC CFLAR BCL11A GSPT1 FBRSL1 MRPL11 MRPL58 MIEN1 FCRLA STIP1 FAM216A FGD1 THY1 SMPD3 VSIR VAV2 HM13 GABRP NUTF2 GNS NMU STX19 SLC7A2 USP13 JAML APRT CLIC2 SETMAR FAM89A BTNL9 INTS5 LY6E NDE1 EBI3 PTPN1 RPS6KA1 SPRY2 CDHR3 ELMO2 CLPTM1L PTK6 EXOSC6 TPD52L2 HSPB6 PDK4 GNLY INKA2 FOLR1 TMEM208 TSPAN7 SREBF1 CIDEA C8orf33 RAC1 NMT2 SLC16A3 CCL19 ADGRA2 MMP10 ABCA3 MMP23B MMP3 FOS SMARCD1 PIK3R2 DYNLL2 APEH ANGPT2 TM6SF2 VAC14 TMEM100 LPAR6 NOL3 FABP4 HLA-E TNFRSF13B SELP KANK2 PDE3B HTR2B PLCXD3 COL5A1 SERPINA11 ELOC SRARP FN1 CAV1 ZNF764 CBX7 ALDH1A1 SCAMP5 DPT EDC4 GALT S1PR1 ATP2A2 TBC1D13 KCNAB1 TFAP2A DHCR7 PIK3IP1 PEMT AKAP19 ZNF831 SHANK3 BMP6 ELOVL6 COX19 PDCL3 TOMM34 ACLY ELN LRP11 YPEL4 PLTP PROS1 CCL5 EIF4G3 PIP5K1B EIF3L PCDHGB4 LRP8 TUBA1A ZC2HC1C FCER1A ANXA3 CAVIN2 LTBP4 WFDC3 LAMP5 PDE2A EDN3 GPHN CYB5R2 BOP1 RTN4RL1 FAM162B H1-2 SACK1H FHL5 EPAS1 SRCAP CD40LG MIPEP MRPS30 IGFL2 RNF213 EARS2 ADAT1 CLDN15 PAPLN CD300LG ABCC1 ACP2 BCL11B RBBP6 C1QBP ASCL1 CTSG SRXN1 GALE FBXL16 RPL5 ROPN1 ST6GALNAC4 PLEC CCNF AKR7A3 GPC3 RNF125 CKMT2 C2CD2 GPX3 LPL PRPF8 GFI1 RHEX CD8A GPBAR1 LARS1 KCNJ6 HLA-DPA1 CDH2 PFKFB4 PNKD GNAS IL11RA RUVBL1 PPWD1 TFAP2B SAA1 SLX4 TLR10 TRPS1 RASL11A ATP6V0A1 GPR162 EBF3 ATP6V1A ACVRL1 EIF2AK1 CYFIP2 CST1 GZMA PRELP CALHM2 PTGFR NR3C2 GJB2 ESR1 IL18RAP TNS2 RGS2 RBP4 ROPN1B LIPT1 ZNF423 KCNK6 NR2F2 RASGRP2 GPR146 PPP1R14A SPOCK2 PLEKHH2 CD79B LOXL4 HBA2 NR4A3 PCDH17 SNTB1 PDE7B CD2 LEFTY2 KLF15 SVEP1 GARRE1 TBC1D24 PDZD2 CMTM4 NEK8 APLP2 HNRNPA0 SRL PREX1 ACAP1 H4C8 BHLHE22 ADGRG1 DEFB1 LRRC8C PRODH SLC38A7 CR2 SCD MRGPRF SELENOI GPD1 CDC42SE1 HMBS GTPBP4 CH25H NKX3-2 KLRG1 APLP1 WNT10A SLAMF1 RPL13A TIMELESS CELSR2 FAM180B ID2 CCL21 KANK3 COQ8A ARHGAP15 BMP1 ITGA11 TMOD1 COL4A1 PCCB DUSP1 IL34 PGAM5 G6PD HMGB3 CYB561 CDKN1C CDK5R1 SAE1 ENPP2 ESRRG ARF3 MYOZ3 GSS HYAL3 CHST7 DUSP14 NEURL3 TNS1 FAM43A PCOLCE2 TKT SEMA3A POLR3K SHROOM2 SOX17 GLRB MS4A2 APPL2 UCP2 FEZ2 ALDOA TWIST2 THAP12 MYT1 WNT3 PODN XXYLT1 GEMIN6 STK39 ERMP1 PLEKHF1 CCR2 ECE2 RPL31 NTM SLC7A5 CEP41 TGFB3 CPVL ZFHX3 DPP3 C1QTNF4 HEPACAM TNFSF12 GDF10 CYGB DDX10 SAYSD1 SYNE3 NDRG3 DMRT2 PKIB MAP4K1 FAM13C SAMD3 AFAP1L1 CARD8 HAPSTR1 PI16 DCTN5 BCAR3 JAM2 CDC42EP5 LIMS2 RNF40 ARHGAP19 ABCA4 IL10RA FMNL3 KCNA5 KIF13B FMO2 NAA20 VTCN1 RBP7 RBBP8 CEBPD CACHD1 DIO1 LETMD1 FADS1 ICAM3 PLAGL1 EEF1B2 SPRING1 ZBTB16 C7 TRAF7 SLC2A6 TMEM237 H2BC21 RHOJ ALG3 HSPB7 KLF6 CLDND2 CSMD2 INHBB CEBPA CBX2 MEIS2 CPXM2 YPEL1 TRAF3IP3 HSBP1 SPAG1 PAICS CEP20 P2RY8 ALDH2 KHDRBS3 AKNA MISO1 ADIPOR2 CD3E PPARG LEPR SLC29A4 SNX11 FASTKD5 HEPH CD34 KCND2 MYCN CRY2 CROT CDO1 COL10A1 ARHGAP25 C3 CXCR5 LGALS12 EGFR TUBB3 LACTB NFIB ETS2 RAMP1 LAMC2 CAV2 NDUFV2 NID2 SPARCL1 GYPC SLC25A19 HOXA4 DCBLD1 SAMD14 MYOM1 SDC2 KREMEN2 SEMA4D PRAF2 GAPT CASQ2 ADCY5 LCMT1 CAPN11 PTCHD1 NDUFV1 CD247 NMB PXDN PER2 REPS2 BCAS4 UNG GPR183 CCDC69 DNAJA3 MLLT11 DMKN UNC5B CASK MMRN1 IL17D FLT3LG CETN2 ACOT7 GFOD1 ABCA9 MAP2K5 STX3 AIFM1 MET HAPLN1 P4HA1 CITED2 RASSF6 BST2 CLEC1A FKBP4 ANG SLC20A1 NETO2 AOX1 TUBG1 KLHL6 ITM2A CALB2 HSP90B1 ANO1 SORBS1 POLDIP2 ENO2 BCAT1 SRC CNEP1R1 RPL12 PDE9A PTPRD OAF AQP1 LAMA2 THBS4 FZD7 CAMK2B AMZ1 LIPE MFSD6 PCK1 S1PR4 TCEAL7 C5orf46 CNRIP1 DUSP6 IFT56 HNRNPAB AARS1 CRLF1 COL11A1 UGDH FANCE STAMBPL1 INPP5D TMEM273 NFKBIZ IL6R FAM3D USP7 CLDN11 HOXD1 CD55 DTNA DNAAF11 LYAR FAM149A SORD PTPRCAP TLCD1 LHX6 MAPK8IP2 PSMD8 INTS2 MICAL2 JPT1 RPS3A ID3 TCTA STARD5 FCRLB GSN FRMD4A ENO1 BAMBI FZD3 CPZ AASDHPPT CEP85 NNAT NFIA SYN1 PHGDH SLC7A3 SMARCA4 UBASH3A NAALAD2 TRAT1 TCN2 SYT13 JCHAIN YWHAZ FSIP1 ITGA5 VPREB3 PDE4B GEM GFOD2 ZNF512 PLIN1 ATP6V1H HCST VPS37A SOX7 ITPKB GLDC KLF4 SEC11C KRT5 FXYD1 DPYSL2 FGFBP2 TMPRSS6 EGR2 ANGPTL4 SCRG1 CDH1 HSD17B6 CSGALNACT1 MT1M P4HB TUSC1 KCNF1 RCC1 CLEC14A SLC16A6 EPHB6 RGMA KLHL29 TEK ARHGAP24 RAB30 TSPAN32 NES PTGDS TCF7L2 RASSF5 TMEM119 LONP2 SLC37A4 LDB2 KCNIP1 SYNM STXBP6 PRF1 PLPP4 PPP1R15A GDF9 PPP1R3B SLPI VWF DNM3 LRRN4CL ANK2 JUN ABCA6 VDR GNRH1 PVR GDPD5 RPS6 TMT1A UBE3C C6 C14orf180 ARMCX6 PSMD2 PDXK ECM1 TSC22D3 F2R MMP11 SOD3 TNFAIP1 BHMT2 PDPK1 LRRC15 ECRG4 RUNDC3B NOP53 FAM110D IL16 PRAG1 TRIM6 YARS1 QTRT2 N4BP2L1 ABI3BP PHKA1 RBPMS CLK4 TLCD3B RIPOR2 ARAP3 UBE2F XPO6 CPT2 DORIP1 NDN METTL1 ADAMTS1 TMEM63B SLC6A8 CCNB1IP1 FGF10 ZNF629 CNTRL ATP6V0B TBC1D10C HSPA9 ADCY4 FRZB PLAUR RRN3 NR2F1 SOX10 ACP5 GNAI1 VMA21 SLC15A2 TLE2 MANF TLE4 CHRNA1 RUNDC3A CGN CNTNAP2 CCDC80 SEMA3G HP TACO1 SNAP25 RPS3 ATXN2L SPAG4 TPRG1 MMP1 ID1 ANXA1 GMFG EPYC IGF2R FAHD1 DYNC1H1 APOBEC3G TSHZ2 KLF11 DNAJC5 WNT2 PRDM8 PTGDR2 TCEAL2 TNMD GOT2 FAM50B PGR EBF1 ZAP70 PNPLA2 ATP6V1B2 SMAGP SV2B GNB1 SLC7A10 XPO5 SRPK1 GZMK ABCA8 RUNX1T1 ELL3 ICAM2 RPL7A GRAP RIMS3 KRT14 TF EIF3C AQP7 A2M PPFIBP2 BCAP31 NPR2 MCUB TSC22D1 CSRP2 CNDP2 PAQR8 CA4 C9orf85 RYR3 FAHD2B PROM1 ACAT1 PLCL2 ADIPOQ RPL35A RNFT2 PLIN4 KLK10 ENG RPS27 COQ9 ACY3 NCOA7 PANK1 LVRN KRT80 SGIP1 AIMP2 ZNF365 PSME3 GINS2 CMC2 SAMD5 NRXN2 SCN4A DNAAF19 ACACB MYH11 SRSF7 CAPN5 AOC3 RELN SULF2 SESN1 PENK LDLR ZNF667 CYTH3 RRS1 FOXC1 CD79A SYN2 SEPHS2 G0S2 RGL1 MATN2 KLB IL33 SYP PRSS23 ZNF689 SNRNP25 ADRB2 LRRFIP2 LYL1 PUS7 ORMDL2 TINAGL1 GNG11 BOC LAT ZNF366 PLPP1 MYCT1 VAMP5 SDC1 ITPR3 CYYR1 APOBEC3H ASPA VMP1 KLHL18 INMT MED13L FLNB SPRYD4 PLOD1 PKP1 COX4I2 ZKSCAN2 SOX18 CRYAB GIMAP6 GIMAP1 PTGER4 EEIG1 STAC2 CIAPIN1 CLIC5 CNTN2 PEAR1 H3C10 NAALADL1 MEOX1 ATP6AP1 PSMD11 MOCS1 ZFP36L2 DLL1 ZNF217 MRPS28 CXCL2 CSN3 NKX3-1 KCTD5 FAM234A GSTP1 LTC4S C8orf76 BLK CD6 LGALS3BP MPV17 FHL1 PPM1E CXCR3 COL17A1 IGDCC4 PLOD2 HRCT1 DNASE1L3 MFAP5 PDE1B CHST1 RIMS4 SEH1L NKG7 RAB31 DLK2 MTA2 AMZ2 CCN2 COL5A3 TDRD10 IRAG2 FAM107A PDHB COX7A1 ABCB1 PPEF1 SLC27A2 LACTB2 CDC14B ITGA9 OPRPN CA9 CD1D TPPP3 ESM1 NOCT CBLN4 ADH1A NPC1 F2RL2 PLA2G4C DISP2 MAP3K1 COL14A1 CYP4F8 RPL18A IFT46 SPRYD3 RAPGEF3 TGFBI KIT HLF SS18L1 H3-5 CMKLR1 CHN1 PIWIL4 IVD SLC9A9 PVRIG CPEB1 KCTD12 HYOU1 TMEM88 BTRC ADGRB2

Column: 41598_2018_25357_MOESM3_ESM.xlsx-DE_gene_157_ILC_vs_307_IDC-Unnamed_0
Caption: and LumA IDC (FDR < 0.05) from both datasets (TCGA and METABRIC), we identified 85**3**  Supplementary table 3
Genes (1428): SDC1 TTPAL HRCT1 APLN KLK12 GMFG COL5A3 LY6E RSPH4A AKNA RAMP2 EFR3B SORBS1 PHKA1 EGR1 FMNL3 LONP2 ELL3 PIGU H2AJ IRAG2 ADH1B EIF3C ADGRB2 CACNA1H TRIM22 UBASH3A RIPOR1 TMEM37 CCDC3 LMO2 ZCCHC24 COL17A1 TBC1D2B COX6A1 ECE2 PECAM1 ALKAL2 SRL RAB31 BMERB1 CEP41 EVI2B AOAH CYFIP2 CPSF4 SOX18 CDC42SE1 SHANK3 ARF3 ZNF764 CLDND2 INTS2 SMARCD1 TGFB3 LGALS3BP KLF2 CAPN1 LETMD1 PPP2CA KLRB1 ECM1 FYN G6PD FXYD1 AKAP19 KCNJ6 SLC27A2 HSD11B1 MYCT1 SOCS2 ICAM3 DGAT2 PLPP4 LCMT1 TMEM63B BTN3A3 TM6SF2 GPBAR1 AKAP7 DYNLL2 LEPR SHROOM2 ZNF629 PTPRCAP HOXA4 PDE7B PCDHGB4 CTSH TOMM7 CSPG4 TRPS1 SULF2 ZNF423 NOMO1 GSN CCL21 BTNL9 ALDH1A2 SLC16A3 FOLR1 EBF1 LCN6 CARD8 NRSN2 RNF125 TSC22D1 FOXC1 RILPL2 PTRH2 ISCU RYR3 EDNRB ABCB1 C8orf33 GEMIN6 GPR183 BOP1 ARL6IP1 GEM ROBO3 PROS1 NEURL3 ZAP70 TACO1 C1QBP TNMD ATP6V0C FDCSP WNK4 CLDN15 CMC1 LAMC2 CD19 HTR2B MMP9 SYT13 PLPP1 C8orf34 FANCE PAPLN GPR34 IFT38 EMP1 HEPH ENPP2 LRP8 PTPRD EGR2 PDE9A CA9 GNG2 PTCHD1 GIMAP7 LRTOMT RFTN1 ALDOA IL18RAP PDK4 MRPS30 NAV1 CDIPT SNAP25 SPRING1 PAQR8 CST1 ACOT7 BTG2 SAMD5 FMOD CDC20B EOMES GABRP KHDRBS3 SLC9A9 LTC4S HBA2 SLC15A2 MISO1 DIO1 TPD52 STAC2 PTPRB ENO2 SLC39A6 SLC35B2 DUSP1 CFAP144 LDLR ABCA9 CASP4 AQP1 RFWD3 G0S2 S1PR4 ADCY5 PRKCB PLAC9 NOP53 ZDHHC9 GYPC NKG7 CXCR5 SRPK1 H4C8 AP1B1 EBI3 SESN1 BRI3BP DPP3 HLA-DOB SYNE3 PI16 NES COX19 LOXL4 OXTR PPARG COL11A1 CD40LG NEK3 ZRANB2 CCDC69 EPAS1 TNFSF12 SLC25A19 TUSC1 CYB561 PARN CDC42EP5 LRRC46 PPP1R14A GLRB SYT11 WFDC3 CD96 CNGA1 SYN1 EIF3G CD6 SV2B LIX1L KANK2 AFP CDKN2C PFKFB4 SCARA5 TRAP1 FLT3LG YARS1 CST7 DNAJC3 C9orf85 RBMS3 LIFR CMC2 CCNF FAM43B ROPN1 CLPTM1L RUNDC3B TMEM273 SMARCD2 TUBG1 PER2 GAD1 LRRC8C ADH1A PDCL3 SEMA3G APOBEC3G GIMAP4 PCOLCE2 TMOD1 SPRYD3 C8orf76 NID2 EIF3K HAGH ADGRA2 POLDIP2 ARL4A HDAC6 PSME3 IL16 ANO1 F2RL2 NOCT RGS2 SLC7A2 CHST7 PRSS23 PKP1 SCN4A PRDX2 KLF15 GIMAP6 GPD1 ID3 TMEM100 VIM LRRC8E NDUFV2 GPR146 ATXN2L BCL11A NCOA7 JUNB FHL5 FOS CYP27A1 ABHD12 QNG1 H1-2 SHROOM1 MPV17L PRF1 S1PR1 C1QTNF4 TAC1 TMT1A LRP11 SGSM1 USP13 CCL5 LRRN4CL PDZD2 CACHD1 FAM50B IL11RA CPVL CDH5 KCTD5 MED13L GAS7 PRKCD TCF7L2 FZD3 SBK1 NTM HSPB7 HMGB3 KLHL13 VAV2 NPC1 ITM2C STAU2 F10 IL10RA TMEM208 ZFHX3 FGL2 SFRP1 ARHGAP19 CYP4F8 TRAT1 PEMT ATP6AP1 PCK1 CHST1 MYOM1 SELP HSPA9 CA4 MATN2 CPXM2 ZKSCAN2 POLR3K MAP4K1 PGD EEIG1 CETN2 PTPN1 NR3C2 KCTD12 CD3D EFR3A SOWAHA FADS1 SYN2 TGFBR2 FBLN7 SYP CLEC14A GPR162 HNRNPA0 CIMIP1 ARMCX2 SPATA18 HAPSTR1 UBE3C VEGFA P4HB SPINT2 OAF RASL11A IL7R IFT46 ZFP37 SH2D3C RPS3 IRX5 EIF3L CDH2 CDHR3 SHE FCER1A CEP112 HLA-DOA METTL1 PREX1 RIMS4 POLR1E SNTB1 KLK10 DEPP1 ATP6V0A1 TLE2 ARHGAP15 GFI1 BACH2 DISP2 DNAAF11 CDC14B ZNF213 GINS2 PYHIN1 LYSMD4 LRRC15 PIK3IP1 CSMD2 CBLN4 PPP2R2C TBC1D10C UBE2I DKK2 RAB30 ADAT1 MALL NDE1 LACTB2 FEZ2 OGFOD1 ALDH2 RUNX1T1 VEGFC GNS STX19 APEH FAM170B PPWD1 DCTN5 FCRLA CDO1 SNORC N4BP2L1 CMTM4 PELI1 ACY3 ALDH1L1 TNNT3 GTF3C1 REPS2 TTC3 COMMD6 ACVRL1 CUTC KISS1R TPRG1 AARS1 RHEX PRKAG1 PPM1H SPOCK2 PRPF8 TNFAIP1 FAR2 PSMD2 DNAL1 ZFP36L2 CYTH3 LYL1 RBP7 CMKLR1 ELMO2 SERINC2 PLOD1 EXOSC6 STK39 HM13 RPL5 KLHL6 RPL18A KCNIP1 CNTRL SLC38A7 SELL HSPA12B ICAM2 IGFL2 TMEM88 SAYSD1 RCSD1 ANKDD1A RNF167 CA3 RGL1 UBE2E3 CNEP1R1 IL17D ELOVL6 HSBP1 TNFAIP8 ESRRG VMA12 ZNF365 H2BC18 KLB PLTP RPL31 CYB5R2 PDXP MRPL58 TCN2 CFD LBH MYT1 RPL35A LEFTY2 RNF213 CTSG BCAR3 PSMD3 PLIN2 HMBS CAV2 ZC2HC1C DPT SOX10 SLC6A8 CLDN11 SLC7A5 BCAP31 SRR DUSP6 TNFRSF17 CLEC1A CLEC10A CRTAC1 CAV1 BCAS4 PLOD2 FGD1 DPYSL2 PDPN MEF2C SYCP1 CORIN GPX3 CXCR4 LIPT1 WDR72 H3-5 BCAT1 UBN1 FAM162B NMT2 SAMD14 RTN4RL1 GYG2 UTP23 IL18R1 IGF2R STAMBPL1 H2BC21 ADHFE1 ARSB ORMDL2 BNIPL SCN4B BOC NMU PLPP3 SOD1 CHD7 MFAP4 ATP2A2 SEH1L HDIP1 ATP6V1H NKAIN1 RPL7A ELN OGT F2R NNAT GZMK HLA-DPA1 SLPI FBXO15 EEF1A2 ZBTB16 TMEM145 ARMCX6 ASCL1 PGAP6 ADGRG1 VSIG2 PVRIG PLAGL1 CAVIN2 CGN MEOX2 ALDH1A1 JCHAIN GNLY PPEF1 CX3CR1 SLC16A6 GPRIN2 PLEKHF1 RELN SAA2 FBLN5 CSGALNACT1 ITGA9 NFE2L1 ITGA11 CNTNAP2 FZD7 ARHGAP25 EMCN PDHB UNC5B TXNIP FAM234B BHMT2 ITPKB HYAL1 NME1-NME2 ABCA4 PDPK1 CBX2 RPL4 KRT80 TRARG1 NPR2 CPT2 AQP7 CCDC50 FSIP1 RBP4 C1S PRG4 C1QTNF1 SLC37A4 RNPEP ARGLU1 GPR18 LVRN STMN3 SFRP4 SRC PLCXD3 IFT56 YPEL4 GDF10 PTGS2 CFAP77 SMARCA4 HYAL3 MFAP5 LGALS12 SRXN1 VPS37A ACAT1 FBXL16 HSPB2 GBP2 PLAU EIF4G1 C5orf46 FREM1 CLIC2 CASK CTDSP1 PSMD11 RAI14 GSPT1 HLA-E ZNF830 GPC3 DHX33 TRIM6 TUBA1A KCNF1 GNAI1 CROT PLIN4 THBS1 SERPINA11 LHX6 PSMD8 ADIPOQ SRPX NAALAD2 BEX1 PIK3R2 PUS7 TOMM34 VIT MIEN1 CDKN1C SNRNP25 TSPAN7 CR2 CKMT2 DMRT2 ESR1 TFAP2B CD1A UQCRB P2RY13 FMNL2 BMP6 PCSK5 ACTA1 SHISA5 HYOU1 SQSTM1 SRSF7 ITPR3 PNKD NME1 EARS2 HSD17B6 FAM3D MMP13 KCND2 XPO6 RGS18 FAM107A RIMS3 AIMP2 COX4I2 BBOX1 FBRSL1 PVR TNFSF4 ST6GALNAC4 CCL19 LMTK3 APPL2 THEMIS GALE GJB2 CRY2 ADAM19 JUN GSS KLF6 SNX11 GRHL2 SEC11C COX6C PGM5 FN1 VWF YPEL1 MMP3 CDR2 TNS2 RASIP1 EBF3 CD3G RGMA KCNAB1 KCNS3 INMT FBXO2 PLCL2 CH25H SCN3B SEC61A1 ETS2 MLLT11 GAPT CLIC5 PLEC ARHGAP17 SOX7 NR4A3 EGFLAM MMRN1 TDRD5 CXCR3 CD27 VGF TEKT1 RCC1 COQ8A PID1 H3C10 JPT1 GIMAP1 H2BC5 C1orf162 NFKBIZ KLHL18 TIMELESS PIWIL4 GFOD1 AOC3 FCRLB PLIN1 GFOD2 CHCHD10 EEF1B2 STIP1 TNS1 MIPEP ACSM5 MET CEBPA A2M SLC29A4 SMPD3 FAM89A ASPA MEOX1 CD300LG LPL AIFM1 SULF1 PENK ECSCR ACAP1 NSUN2 ENO1 DHCR7 KLHL29 CD48 EIF3H THSD7B DNASE2 THY1 CELF2 NETO2 AMPD1 NEK8 IER2 GNG11 PNPLA2 NAA20 RBM5 NKX3-2 MRAP MBNL3 WNT2 STXBP6 P4HA1 NOSTRIN INTS5 GNG7 MRPL11 NDN HPRT1 PPFIBP2 LIPG CBX7 MAP3K1 NR5A2 KLK11 ZNF667 NMB AMZ1 ZNF831 PTGDR2 ITK RCOR2 CNDP2 HAPLN1 PARD6B MFNG LIN9 IVD CD79B AMZ2 BLK ZEB2 TFAP2A DMKN CD2 HNRNPAB TSHZ2 SCD MICA SELENOI PHGDH FGFBP2 GTPBP4 BCKDK TLCD3B FKBP4 CLEC3B SH2D1A RBBP6 MME SRSF3 LDHA BAMBI MAPK8IP2 NDUFAB1 ZNF512 DNAAF19 SLAMF6 GDF9 COL22A1 TDO2 COL10A1 CNTN2 STX3 HLF PLSCR4 CHN1 ATP6V1A GLI2 HSPA1A P2RY8 ITM2A FADS2 WNT3 TSFM UBFD1 RAPGEF3 PPM1E MOB3B COASY TRAF7 GALT ADRB2 CD34 PPM1G THBS4 KLF11 ZBED1 TF MMP11 ANKRD29 KRT14 ABI3BP CIAPIN1 EFNB2 PTGFR PPP1R10 CLDN5 TCEAL2 SLC20A1 SLX4 SREBF1 FOXS1 GARRE1 ABCC1 LACTB NUTF2 ADIPOR2 CDH1 FAM171A1 NAALADL1 DNM3 GJA1 COL4A1 PRELP IL34 MTA2 LTBP4 MYCN BORCS7 CIDEC HSP90B1 TLCD1 C2CD2 ANGPT2 RUNDC3A CDK5R1 DNAJC5 OPRPN CELSR2 GPHN LAMP5 DDR1 HEATR3 C3 CITED2 FMO2 SYT7 ANXA3 SAA1 MANF ANK2 TENT4B RPL13A CD52 DRC9 PODN NDUFV1 GRAMD2A TGFBI CPA3 RRN3 TEK ISG15 ZNF266 ABAT PRDM8 SS18L1 PANK1 TESC ADCY4 GPIHBP1 CYTL1 JAM2 VSIR ATP6V0B MCTP1 WNT10A ATOH8 ESAM FZD6 HP FRZB IGF1 PDXK NFIB PPP1R3B TBC1D13 DCBLD1 SAE1 TMEM181 NOL3 RRS1 RNFT2 BTG1 PRAF2 PRAG1 LSP1 SPP1 CIDEA CHRNA1 PTGIS KCNA5 GNAS CSRP2 LDB2 VPREB3 RBBP8 CEBPD KREMEN2 RPS13 SALL4 YWHAZ CD8A PATL2 JAM3 SVBP ADAMTS1 JAML NHERF1 SPAG1 SGIP1 PDE1B EPHB6 SLC19A3 CIB2 KLF4 RPL12 RASSF5 LPAR6 ACACB IGDCC4 EEF2KMT MMP23B TMEM237 ACP2 FASTKD5 UNG USP5 EIF2AK1 RIPOR2 FAHD2B CAPN11 WWP1 DORIP1 DNAJA3 DYNLT3 CYYR1 KANK3 TMPRSS3 CYP27B1 PPP1R15A PIP5K1B KIF13B FRMD4A FCRL2 NCBP2 ANGPTL1 PTK6 CLIP1 USP7 MRPS28 CFLAR GZMH LHFPL6 ID2 TSC22D3 SLC7A10 RUNX3 PTGER4 DNAJB11 ANO10 DOCK11 MT1M CPZ RPS6 DUSP14 ZFP36 TINAGL1 PIP4K2C CD79A TUBB3 ZBBX KCNK6 TCEAL7 TLE4 HEPACAM RASL12 AFAP1L1 ENG SORD COL12A1 TPPP3 MANBAL ZSCAN5A CD36 SLC7A3 PLEKHH2 CCNB1IP1 ALDH1B1 PDE1A DPY19L1 RBPMS SVEP1 HSD17B11 BIN1 KLF9 CNRIP1 TCTN1 C14orf180 FAM149A ARID5B GNB1 CCDC80 SDC2 STAT4 KLRG1 XPO5 LYAR SPA17 LAT INKA2 MICAL2 UCP2 BHLHE22 PPP1R16B CYC1 CASQ2 FAM180B CCR2 CCN2 GSTM4 HOXD1 CX3CL1 ZFP36L1 PDE4B MCUB CXCL2 MYH11 AASDHPPT GLYR1 FGF10 GRAP ANXA1 KRT5 PAICS COL14A1 LRCH2 G6PC3 PCDH7 PEAR1 COQ7 TIMP3 PKIB ALPK2 DDX10 NR2F2 CALHM2 FAM110D NRXN2 OSR1 RAMP1 NDRG3 MOCS1 HSPH1 CHD6 KIT SERPINA1 CYGB RNF40 MT1X SLCO2A1 TMEM158 ARHGAP24 LMO4 GRM8 BCL11B CD3E FAM216A PRODH TCTA HSPB6 LRRFIP2 PROM1 CD37 NEURL2 SNCAIP RND3 H2AC8 CD69 IGFL1 IGFBP6 TDRD10 TMPRSS6 PGAM5 MMP28 CALB2 LIPE PLCG2 ANKRD35 LAMA2 GRIA2 ARFGEF2 COX7A1 CILP MEIS2 DEFB1 SACK1H SRCAP ABCA3 ZNF217 SOX17 SYNM FAM43A MMP1 GDPD5 PCCB PUF60 APOL3 ORC6 GOT2 MS4A2 ELOC COQ9 RPS27 MPV17 ADRM1 FABP4 QTRT2 GPAM ESM1 ACLY AOX1 CRLF1 RPS27A PPP1R1A IL33 RYR1 APLP1 ABCA6 BTRC PDE12 LRRC41 INPP5D NKX3-1 FASN GLIS3 SLAMF1 GLDC C7 PDE3B FNBP1 PLA2G2A ANG VAMP5 FABP5 XXYLT1 ARAP3 TKT SOD3 RASSF6 IL6R GJA4 FAM234A LARS1 RAC1 SCAMP5 PCDH17 PARD6A FAHD1 SPRYD4 COL9A2 ROPN1B SPARCL1 FOSB SAMD3 TWIST2 TRAF3IP3 RNASE4 ZNF366 SEPHS2 DLL1 EDN3 PLA2G4C CEP85 DTNA MBOAT7 BSN HSPB8 KCNJ16 MFSD6 CAMK2B GSTP1 ERAL1 CLK4 VMA21 PGR UGDH DRC4 RCBTB2 GIMAP8 SEMA4D TPD52L2 PTH2R EDC4 FLNB LAD1 ALG3 TBC1D24 FOXN4 RUVBL1 PXDN RHOJ CSN3 H2BC9 FHL1 DNASE1L3 CD55 ECRG4 RBKS EPHB1 RASGRP2 C6 ABCA8 ODF2 APRT RPS3A EPYC SETMAR SPRY2 SPAG4 PNPO CEP20 FAM13C HINT1 CD1D MRGPRF CRYAB C1QTNF7 SLA2 VAC14 APLP2 ERMP1 GALNT1 AKR7A3 APOBEC3H NR2F1 CPEB1 TMEM119 MMP10 SHANK2 LIMS2 HCST TNFRSF13B FAM13A PTGDS RXRA CCDC51 CD247 EGFR SCRG1 VTCN1 GZMA STARD5 DYNC1H1 ANGPTL4 MSMO1 TLR10 KRT6A ID1 DBNDD1 GNRH1 ZNF689 TSPAN32 PDE2A UBE2F SPRY1 EIF4G3 DLK2 ABCF3

Column: 41598_2018_25357_MOESM5_ESM.xlsx-Immune_signature-Tamborero_2017-Unnamed_2
Caption: Analysis of the individual immune cell type signatures (Supplementary Table **6**)  Supplementary table 6
Genes (16): CCL3L1 AKT3 ABCB4 ABHD2 DUSP4 ALPL B3GAT1 CCL1 AQP3 S1PR5 ACP5 ANP32B ADRM1 ABCG2 APOE ABCC4

Column: 41598_2018_25357_MOESM5_ESM.xlsx-Immune_signature-Tamborero_2017-Unnamed_3
Caption: Analysis of the individual immune cell type signatures (Supplementary Table **6**)  Supplementary table 6
Genes (14): ADCYAP1 FOXJ1 ATF7IP ASF1A BST1 ATG7 BLVRB ACACB CXCR5 EBI3 CD72 AHSA1 AQP9 BACH2

Column: 41598_2018_25357_MOESM5_ESM.xlsx-Immune_signature-Tamborero_2017-Unnamed_4
Caption: Analysis of the individual immune cell type signatures (Supplementary Table **6**)  Supplementary table 6
Genes (16): BCL11A BTN3A2 C1GALT1C1 TRMO IDO1 LDLRAD4 CALB2 ATM BCAT1 ATF2 CLEC5A LPCAT4 CD93 CCR2 CARD9 GTF3C1

Column: 41598_2018_25357_MOESM5_ESM.xlsx-Immune_signature-Tamborero_2017-Unnamed_5
Caption: Analysis of the individual immune cell type signatures (Supplementary Table **6**)  Supplementary table 6
Genes (16): LAMP3 CEACAM3 MADD CCT6B BLK CAT DDX17 GZMB CCL7 C1orf54 CASP8 CD1A BATF CDK5R1 FOXP3 CEACAM8

Column: 41598_2018_25357_MOESM5_ESM.xlsx-Immune_signature-Tamborero_2017-Unnamed_6
Caption: Analysis of the individual immune cell type signatures (Supplementary Table **6**)  Supplementary table 6
Genes (15): OAS3 ITGA4 CCR3 BLNK CD37 IL21R CARD8 CDC14A BORA EWSR1 CREB5 CHGB CD163 CMA1 CD1B

Column: 41598_2018_25357_MOESM5_ESM.xlsx-Immune_signature-Tamborero_2017-Unnamed_7
Caption: Analysis of the individual immune cell type signatures (Supplementary Table **6**)  Supplementary table 6
Genes (15): CCL18 CRISPLD2 CD1C CEP68 CCR9 FLI1 CD68 CD3D CD28 MPPED1 CHI3L2 KIR2DL3 L1CAM CPA3 CLC

Column: 41598_2018_25357_MOESM5_ESM.xlsx-Immune_signature-Tamborero_2017-Unnamed_8
Caption: Analysis of the individual immune cell type signatures (Supplementary Table **6**)  Supplementary table 6
Genes (15): CXCL13 LIPA MUC3B CTSG KIR2DS1 CD84 DDX50 IFT38 CD1E CD209 CSF3R CYSLTR2 CD19 GDPD5 CD3E

Column: 41598_2018_25357_MOESM5_ESM.xlsx-Immune_signature-Tamborero_2017-Unnamed_9
Caption: Analysis of the individual immune cell type signatures (Supplementary Table **6**)  Supplementary table 6
Genes (15): LRP1 ADGRE1 HEY1 FAM111A CREBZF CH25H CHI3L1 ELANE CD72 CYP4F3 CD33 TRAPPC9 KIR2DS2 CD3G LTK
